Source: Rummagene, which extracts columns of genes from supplementary tables. Genes are given as human symbols even where the study used another organism, and not in the table's order.

Genes (88): ACYP2, ANKDD1A, ARL14EP, ARMCX2, ASNS, BLCAP, C21orf58, C22orf39, CCDC88A, COG3, COPA, CRELD2, DNMT1, EEF1AKMT2, EIF4E, EIF4G3, ERMARD, FAM3A, FLNB, GBA2, GIPC1, GLIPR1, HAUS2, IFNAR2, IGFBP7, IRAK1, KCNMA1, KIF13A, KRABD4, LEMD2, LRRC8A, MCM8, METTL6, MYO1D, NDUFA11, NEK4, NOP14, OSGEP, PCCA, PHC3, PLEKHM2, PODXL, PPIL3, PPP2R5D, PRR16, REV3L, RHOA, RPP30, SESN1, SIAH1, SLC38A6, SLC3A2, SLC4A8, SMARCA1, SMARCA2, SNX11, SON, SRP9, SSH1, STK36, SUMF2, TIGD7, TMEM230, TOR1B, TPRKB, TRIM5, TRO, TROAP, TSEN2, TVP23C, UQCRHL, USP31, VKORC1, ZNF20, ZNF362, ZNF394, ZNF397, ZNF404, ZNF417, ZNF521, ZNF551, ZNF584, ZNF621, ZNF644, ZNF669, ZNF714, ZNF814, ZNHIT3
Column: 41467_2021_25790_MOESM3_ESM.xlsx-U118_ADAR2-Unnamed_3
Caption: needed for DNA end processing. We studied the recruitment DSB repair factors, such as 53BP**1**  Supplementary Data 1

Paper: PMC8448848
